Paper: PMC4693589
Source: Rummagene, which extracts columns of genes from supplementary tables. Genes are given as human symbols even where the study used another organism, and not in the table's order.

Column: ACN3-2-1041.nxml--Antibody
Caption: We sought to determine the contribution of increased mTORC**1**  Early RAPA treatment fails to rescue myelinationpS6 (ser240/244)MBPMAGCNPaseGFAPPGP9.5
Genes (5): MAG, GFAP, CNP, MBP, UCHL1
